Source: Rummagene, which extracts columns of genes from supplementary tables. Genes are given as human symbols even where the study used another organism, and not in the table's order.

Genes (15): FOXP3, TNF, STAT4, IL13, CXCL9, CCL17, GATA3, IFNG, SERPINB2, ALOX5, MUC5AC, POSTN, IL1B, IL10, ORMDL3
Column: fmed-12-1545095.nxml-Table_2-Gene_name

Genes (10): MUC5AC, IFNG, ALOX5, IL1B, FOXP3, TNF, POSTN, CXCL9, CCL17, STAT4
Column: fmed-12-1545095.nxml-Table_4-Gene_name

Paper: PMC12041010
